Paper: PMC11965561
Source: Rummagene, which extracts columns of genes from supplementary tables. Genes are given as human symbols even where the study used another organism, and not in the table's order.

Column: 41420_2025_2435_MOESM2_ESM.docx-0-Gene
Genes (5): BAK1 ABCB1 BAX ACTB BCL2L1
